Paper: PMC11002070
Source: Rummagene, which extracts columns of genes from supplementary tables. Genes are given as human symbols even where the study used another organism, and not in the table's order.

Column: mmc3.xls-Sheet1-Additional_file_3_The_list_of_all_m6A_regulators
Genes (28): IGFBP3, FMR1, METTL16, IGFBP2, HNRNPC, YTHDC2, FTO, HNRNPA2B1, CBLL1, LRPPRC, METTL3, IGF2BP3, YTHDF3, YTHDF1, RBM15B, YTHDC1, VIRMA, WTAP, ALKBH5, ELAVL1, RBM15, IGFBP1, METTL14, ZC3H13, IGF2BP1, YTHDF2, IGF2BP2, RBMX

Column: mmc6.xls-Sheet1-Additional_file_8_The_list_of_major_histocompatibility_complex_MHC_-related_genes
Genes (23): HLA-G, HLA-A, HLA-DRB5, HLA-DQB2, HLA-DQB1, HLA-DRA, HLA-DQA1, HLA-E, HLA-DMB, HLA-DRB4, HLA-DQA2, HLA-DOB, HLA-DQB3, HLA-C, HLA-DPB1, HLA-DOA, HFE, HLA-DRB3, HLA-F, HLA-DRB1, HLA-DMA, HLA-DPA1, HLA-B

Column: mmc10.xlsx-Sheet1-Additional_file_13_The_list_of_hub_genes_in_the_turquoise_module
Genes (21): TMEM106B, AGL, NUDT21, CAPZA2, CCNC, SNX16, SNX4, ITGAV, EVI2A, CD69, OTUD6B, CCNT2, MAPK6, DEK, ZDHHC17, PCNP, OXR1, NMD3, PTBP2, COMMD8, SRP9
